Paper: PMC4842298
Source: Rummagene, which extracts columns of genes from supplementary tables. Genes are given as human symbols even where the study used another organism, and not in the table's order.

Column: 13071_2016_Article_1505.nxml--Unnamed_0
Caption: CHIKV IOL with the A226V mutation in E**1**  Minimum infection rate (MIR) of Ae. aegypti and Ae. albopictus through successive generationsGenerationF1F2F3F4F5F6F7F8F9
Genes (7): F2, F3, F5, ATP5PF, F8, F9, F7
